Paper: PMC7566567 (part 2 of 2)
Source: Rummagene, which extracts columns of genes from supplementary tables. Genes are given as human symbols even where the study used another organism, and not in the table's order.

Column: supp_075309.120_Supplementary_Table_5_MIRHG_annotation_and_DE-MIRHG.xlsx-Complete_annotation-MIRHG_name
Caption: Supplemental Material
Genes (888): AATF, ABCA6, ABCC10, ABCF1, ABHD16A, ABLIM2, ABR, ACAP3, ACBD6, ACMSD, ACSS3, ADAMTSL1, ADAMTSL4, ADCY6, ADCY7, ADGRB2, AEBP1, AFTPH, AGPAT1, AGPAT5, AIP, AK1, AKAP13, AKT2, ALDH2, ALDH4A1, AMBRA1, AMH, AMOT, AMOTL2, ANAPC1, ANK1, ANK2, ANKH, ANKRD28, ANKRD30B, ANKRD30BL, ANKRD54, ANP32A, ANTXR1, AOPEP, AP1B1, AP1S1, AP2A1, AP3S2, APBB3, APOLD1, ARB2A, ARF1, ARFGAP1, ARHGAP10, ARHGAP24, ARHGAP6, ARHGEF11, ARHGEF2, ARHGEF9, ARID4B, ARIH1, ARL10, ARL15, ARL2, ARMC9, ARNT2, ARPIN-AP3S2, ARPP21, ARRB1, ASB2, ASH1L, ASTN1, ATAD2, ATF2, ATF5, ATG2A, ATG4D, ATP10A, ATP11C, ATP2B2, ATP5MK, ATP6V0A1, ATXN10, B3GNT2, B9D1, BAALC, BABAM2, BBC3, BCAS1, BCL2L14, BCL3, BCL7C, BECN1, BID, BIRC6, BIRC7, BMP2K, BOP1, C17orf100, C3orf52, C4orf50, CACHD1, CACNG8, CADM2, CALCR, CALR, CAMK1D, CAMSAP3, CAMTA2, CAPN15, CASC3, CBX5, CCAR1, CCDC186, CCDC40, CCDC61, CCDC92B, CCNF, CCNYL1, CCPG1, CD22, CD58, CDC16, CDC20B, CDC37, CDC5L, CDC73, CDH13, CDH23, CDK4, CDK9, CELSR3, CERS6, CFAP43, CFAP44, CFAP45, CHCHD3, CHD2, CHLSN, CHM, CHPF2, CHRDL2, CHRM2, CHST11, CHURC1-FNTB, CIT, CKAP5, CKS1B, CKS2, CLCN5, CLDN11, CLMB, CLN8, CLU, CLUH, CLYBL, CMIP, CNNM4, COL17A1, COL18A1, COL27A1, COL3A1, COL4A2, COL5A2, COL7A1, COLQ, COMT, COPG1, COPZ1, COPZ2, COX7C, COXFA4L3, CPE, CPNE4, CPSF1, CREB3, CRYGN, CRYL1, CSF2RA, CTBP2, CTDSP1, CTDSP2, CTDSPL, CTIF, CTNNA3, CTPS2, CUL2, CUL4A, CUX2, CYLD, CYP19A1, CYRIB, DALRD3, DAPK3, DBNL, DCAF6, DCC, DDIT3, DDR1, DDX5, DDX52, DDX54, DENND1A, DENND4A, DGAT1, DGCR8, DGKZ, DHRS3, DHX15, DHX30, DICER1, DIP2C, DIS3L2, DKC1, DLG1, DMD, DMXL1, DNAJC5, DNM2, DNM3, DNMT3A, DOCK10, DOCK2, DOCK5, DPCD, DPH6, DPY19L1, DRD2, DSCAM, DTL, DVL1, DYM, DYRK1B, EBF3, EBNA1BP2, ECHS1, ECM2, EDA, EED, EEF1G, EGFL6, EGFL7, EHHADH, EHMT1, EIF3C, EIF3CL, EIF4A2, EIF4G3, EIF4H, ELMO1, ELOVL1, EML2, ENDOV, ENO1, EP300, EPCAM, EPHB2, ERBB2, ERBB4, ERC2, ERI1, ESR2, ESRP2, EVL, EXOC4, EXOC7, EXOSC4, EYA2, EZH1, F13A1, F8, FADS1, FADS3, FAM114A1, FAM120B, FAM184A, FAM50A, FAM78B, FAM89A, FARP1, FARP2, FASTKD2, FAT2, FBRSL1, FBXL18, FBXL7, FBXW7, FGF13, FGF14, FHIT, FILIP1L, FKBP1A, FKBP5, FLVCR2, FMO3, FNTB, FOCAD, FOXP1, FOXP2, FOXP4, FRMD4A, FSTL1, FSTL4, FUBP3, FUT8, FXYD3, FZD8, GAB1, GABRA3, GABRE, GALNT1, GALNT10, GALNT17, GALNT7, GAN, GATAD2A, GCH1, GCN1, GDF15, GDF5, GET1-SH3BGR, GFI1B, GIPR, GNAI2, GNAI3, GNAO1, GNGT1, GOLGA8A, GOLGA8B, GOSR2, GPC1, GPC5, GPR108, GPR75-ASB3, GPRC5A, GRID1, GRK5, GRM8, GTF2F1, GTF3C5, GULP1, H3-3B, HAUS4, HBS1L, HDAC4, HECTD4, HECW1, HGS, HLA-B, HMGA1, HNF4A, HNRNPA3, HNRNPK, HOXA9, HOXB3, HOXB4, HOXB7, HOXC4, HOXC5, HOXC6, HOXD1, HOXD3, HPS1, HPSE2, HS3ST3A1, HS3ST4, HS6ST3, HSF2BP, HSP90B1, HTR2C, HUWE1, IARS1, IGF1R, IGF2, IGF2BP2, IGSF9B, IHH, IK, IKBKE, IL18RAP, IL1RAPL1, IMMT, INS-IGF2, INTS11, IPO9, IQCJ-SCHIP1, IRAK3, IRF8, ISOC1, ITCH, ITGAL, JAG1, JAG2, JMJD1C, KALRN, KANSL2, KAT2B, KCNIP4, KCNK1, KCNT2, KCTD1, KDM1A, KDM2B, KDM5C, KHSRP, KIAA0930, KIAA1217, KIF15, KIF18B, KIF1B, KIFC3, KIRREL3, KLB, KLF7, KLHL25, KLHL3, KRIT1, KRT15, L2HGDH, L3MBTL4, LAMA5, LAMB3, LAPTM5, LARGE1, LASP1, LCN6, LDLR, LDLRAD3, LDLRAD4, LEMD1, LFNG, LIFR, LILRB4, LIMA1, LIN7A, LMBRD2, LMNB2, LMTK1, LONRF1, LPCAT1, LPIN1, LPP, LRMDA, LRP1, LRP1B, LRRC26, LRRC69, LRWD1, LSAMP, LSP1, LYRM4, LYST, MAD1L1, MALL, MAP1B, MAP2K4, MAP7D2, MAPK10, MAPK8IP3, MARF1, MAST1, MCAM, MCM7, MCU, MEAF6, MED13L, MED24, MED25, MEGF6, MEGF8, MEIS2, MEST, METAP1, MGA, MGAT4B, MGAT5, MGRN1, MICAL2, MICAL3, MIIP, MISP3, MLLT3, MLLT6, MLPH, MPP7, MRC1, MRE11, MS4A4E, MTMR3, MTPAP, MTUS1, MUC5B, MXD4, MYH6, MYH7, MYH7B, MYH9, MYLIP, MYO1E, MYO5B, MYO5C, MYOM2, MZT2A, NAA25, NAALADL2, NADSYN1, NALF1, NANOS3, NAV1, NAV2, NCOR2, NDE1, NDRG2, NDUFA10, NDUFAF6, NDUFS8, NEFL, NELFA, NELFE, NETO1, NEURL1B, NFATC2, NFATC2IP, NFE2L2, NFYC, NGFR, NHS, NHSL1, NMNAT1, NOL6, NOMO2, NOP56, NOS1AP, NOTCH1, NOTCH3, NPC2, NPIPA1, NR2F2, NRBP2, NRDC, NRXN1, NSMF, NSRP1, NTMT2, NUMA1, NUP210L, NVL, NXF1, ODF2L, OPLAH, OSBP, OSBP2, P4HA2, PABPC1, PACSIN3, PADI3, PANK1, PANK2, PANK3, PATJ, PAX5, PC, PCBD2, PCDH15, PCED1B, PCNX3, PDCD4, PDE2A, PDE4D, PDHX, PDIA5, PER1, PFDN6, PFKFB3, PFKFB4, PFKM, PHC2, PHF2, PHLDB1, PIAS3, PIEZO1, PIEZO2, PIGL, PIGT, PILRB, PIM3, PINK1, PINX1, PISD, PITPNC1, PITPNM2, PKD1, PLCD3, PLCG1, PLCL2, PLD3, PLEC, PLEKHA1, PLEKHJ1, PLEKHM1, PLPP1, PMP22, PNKD, POFUT1, POLG, POLM, POLR1F, POLR2F, POLR3F, POR, POU2F2, PPARGC1B, PPFIA1, PPP2R1A, PPP3CA, PPP6R1, PRDM16, PRIM2, PRKCA, PRKCB, PRKD2, PRKG1, PRMT1, PRRC2A, PSME2, PTBP1, PTK2, PTK2B, PTMA, PTOV1, PTPRJ, PTPRN, PTPRN2, PTRH1, PURB, PYCR2, PYROXD2, R3HDM1, RAB11FIP4, RAB3GAP2, RAB40B, RABL6, RAD21, RADX, RALGAPB, RALY, RANGAP1, RAPGEF2, RAPGEFL1, RASSF3, RBBP8, RBFOX1, RBM47, RBMS1, RBPMS2, RCL1, REXO1, RGS19, RGS22, RGS6, RIC8A, RIPK4, RIPOR3, RNF130, RNF170, RNF216, RNF220, RNF5, RNPEP, ROR2, RPL10A, RPL28, RPL8, RPS19, RPS6KA1, RPS6KA2, RPS6KA4, RTCA, RTN1, RTN4R, RUBCN, RUNX3, RUVBL2, RXRA, RYR2, SACK1H, SCARA5, SCD5, SCP2, SCRIB, SCUBE2, SDCCAG8, SEC14L1, SEC24B, SEMA3B, SEMA3F, SEMA4G, SEMA5A, SEMA7A, SFRP1, SGCZ, SGIP1, SH2B2, SH3BGR, SH3TC2, SHANK2, SHMT1, SHOC2, SHROOM3, SIDT1, SIPA1, SKA2, SKAP1, SLA, SLC12A3, SLC12A7, SLC12A8, SLC16A3, SLC25A13, SLC25A17, SLC25A21, SLC26A6, SLC35B2, SLC35F3, SLC35F5, SLC39A1, SLC6A16, SLC7A5, SLIT2, SLIT3, SMC1A, SMC4, SNAPC5, SNCB, SND1, SNX8, SON, SORCS2, SOX6, SP4, SPACA6, SPAG16, SPATA13, SPINK8, SPTB, SPTBN5, SREBF1, SREBF2, SRSF2, SSH1, ST3GAL3, ST6GALNAC5, ST7, ST8SIA4, STIM1, STIMATE, STIMATE-MUSTN1, STMN1, STRBP, STRN3, STXBP5L, SUPT3H, SVIL, SYNGAP1, SYT1, SYT12, SYVN1, SZT2, TAF1D, TAF4, TAFA5, TANC1, TANGO2, TAOK1, TARS2, TATDN1, TBC1D17, TBC1D2, TCEANC2, TCIRG1, TECR, TECTB, TEDC2, TENM3, TENM4, TESK1, TIAM2, TIGD1, TLE3, TLN1, TLN2, TMBIM1, TMCC3, TMEM132C, TMEM164, TMEM179B, TMEM181, TMEM187, TMEM232, TMEM245, TMEM258, TMEM39B, TMEM42, TMEM94, TMF1, TNFAIP6, TNFRSF13C, TNFRSF1B, TNIK, TNK2, TNKS, TNPO1, TNS1, TNS2, TOM1, TOMM40L, TONSL, TP63, TPCN1, TPCN2, TPM3, TPRA1, TPST2, TRAF2, TRAPPC14, TRAPPC4, TRIB2, TRIM11, TRIM25, TRIM28, TRIP6, TRMT2A, TRPC6, TRPM1, TRPM3, TRRAP, TTC21A, TTC27, TTF2, TUFM, TUFT1, UBA7, UBAC2, UBTF, UCK2, UCKL1, UGCG, UGT8, UHRF1, ULK3, UMPS, UNC119B, USP15, USP20, VGLL1, VMA12, VMP1, VPS39, VTI1A, VWA5B2, VWA8, WDR1, WDR26, WDR44, WDR46, WDR82, WDR91, WIPI1, WLS, WNT9A, WWP2, XKR6, XXYLT1, YPEL2, YY1, ZBTB20, ZC3H12A, ZCRB1, ZDHHC14, ZFPM1, ZFR, ZNF107, ZNF141, ZNF385B, ZNF653, ZNF710, ZNF766, ZNRF2, ZRANB2, ZSCAN22, ZYX

Column: supp_075309.120_Supplementary_Table_5_MIRHG_annotation_and_DE-MIRHG.xlsx-DE-MIRHG_A_to_Q-gene_names; supp_075309.120_Supplementary_Table_5_MIRHG_annotation_and_DE-MIRHG.xlsx-DE-MIRHG_A_to_Q-gene_id
Caption: Supplemental Material
Genes (43): ABCA6, ANK2, ATAD2, CAMK1D, CHST11, CLU, COXFA4L3, CPE, CPNE4, DHRS3, DTL, ECM2, FADS1, FGF14, FMO3, GDF5, GPC5, HS3ST3A1, KCNT2, KIF18B, LAPTM5, LDLR, LPIN1, LRP1B, MCM7, MTUS1, NOTCH3, PDE4D, PIEZO2, PPARGC1B, PTPRN2, RBM47, RPS6KA1, RTN4R, SLC35F3, SNCB, SREBF2, SYT1, TENM4, TONSL, TRPC6, WNT9A, YPEL2

Column: supp_075309.120_Supplementary_Table_5_MIRHG_annotation_and_DE-MIRHG.xlsx-DE-MIRHG_Q_to_3h-gene_names; supp_075309.120_Supplementary_Table_5_MIRHG_annotation_and_DE-MIRHG.xlsx-DE-MIRHG_Q_to_3h-gene_id
Caption: Supplemental Material
Genes (86): AMH, ANKH, AOPEP, ASB2, ATP10A, B3GNT2, BBC3, C3orf52, CAPN15, CHST11, CIT, CNNM4, COL27A1, COLQ, COXFA4L3, DAPK3, DDIT3, DOCK10, DOCK2, DYRK1B, EBF3, EHHADH, EYA2, EZH1, FARP2, FKBP5, FLVCR2, FOXP4, FZD8, GAB1, GATAD2A, GCH1, GDF15, GDF5, GRID1, HOXB3, HOXB4, HOXC6, HS3ST3A1, JAG2, KLF7, LAMB3, LIMA1, LMTK1, MALL, MARF1, MICAL2, MLPH, MTUS1, MYO1E, NANOS3, NAV2, NFATC2, NHSL1, PANK1, PFKFB3, PHLDB1, PIM3, PITPNM2, PLCL2, POU2F2, PPARGC1B, PTPRJ, PURB, RBMS1, RCL1, RIPOR3, RUNX3, SEMA7A, SH3TC2, SHROOM3, SLA, SLC35F3, SPTBN5, SYT12, TANC1, TBC1D2, TCEANC2, TLE3, TMCC3, TNFAIP6, TNS1, TRIB2, UCK2, YPEL2, ZC3H12A

Column: supp_075309.120_Supplementary_Table_5_MIRHG_annotation_and_DE-MIRHG.xlsx-DE-MIRHG_Q_to_6h-gene_names
Caption: Supplemental Material
Genes (130): ABCA6, AMOTL2, ANK1, ANK2, ANKH, ARHGAP24, ARHGAP6, ARNT2, ARRB1, ASB2, ATP10A, ATP2B2, B3GNT2, BBC3, BOP1, C3orf52, CACHD1, CAMK1D, CAPN15, CFAP44, CFAP45, CHD2, CHRM2, CHST11, CLDN11, CLMB, CLUH, CLYBL, CNNM4, COL17A1, COL27A1, COL3A1, COLQ, COXFA4L3, DDIT3, DHRS3, DOCK10, DOCK2, DOCK5, DYRK1B, EZH1, FLVCR2, FMO3, FOXP2, FRMD4A, FSTL4, FZD8, GAB1, GDF5, GNAO1, GRID1, GRK5, HECW1, HMGA1, HS3ST3A1, IL1RAPL1, JAG2, KIAA1217, KRT15, LAMB3, LAPTM5, LARGE1, LDLR, LFNG, LIFR, LPIN1, LRWD1, MALL, MEST, MICAL2, MLLT3, MLPH, MTMR3, MTUS1, MXD4, MYO1E, MYO5B, NAV2, NCOR2, NETO1, NEURL1B, NFATC2, NFE2L2, NOP56, OSBP2, PACSIN3, PANK1, PCED1B, PDCD4, PFKFB3, PIEZO2, PINX1, PITPNC1, PLCL2, POU2F2, PPARGC1B, PRDM16, PTPRJ, RCL1, ROR2, RPS6KA1, RTN1, RUBCN, RUNX3, SACK1H, SEMA7A, SLA, SLC12A8, SLC26A6, SLC35F3, SLC6A16, SNX8, SORCS2, SOX6, SPTBN5, SREBF1, SVIL, SYT12, TANC1, TBC1D2, TENM3, TENM4, TMCC3, TNFAIP6, TNFRSF1B, TNS1, TPST2, TRAPPC14, UCK2, YPEL2

Column: supp_075309.120_Supplementary_Table_5_MIRHG_annotation_and_DE-MIRHG.xlsx-DE-MIRHG_Q_to_6h-gene_id
Caption: Supplemental Material
Genes (131): ABCA6, AMOTL2, ANK1, ANK2, ANKH, ARHGAP24, ARHGAP6, ARNT2, ARRB1, ASB2, ATP10A, ATP2B2, B3GNT2, BBC3, BOP1, C3orf52, CACHD1, CAMK1D, CAPN15, CFAP44, CFAP45, CHD2, CHRM2, CHST11, CLDN11, CLMB, CLUH, CLYBL, CNNM4, COL17A1, COL27A1, COL3A1, COLQ, COXFA4L3, DDIT3, DHRS3, DOCK10, DOCK2, DOCK5, DYRK1B, EZH1, FLVCR2, FMO3, FOXP2, FRMD4A, FSTL4, FZD8, GAB1, GDF5, GNAO1, GRID1, GRK5, HECW1, HMGA1, HS3ST3A1, IL1RAPL1, JAG2, KIAA1217, KRT15, LAMB3, LAPTM5, LARGE1, LDLR, LFNG, LIFR, LPIN1, LRWD1, MALL, MARS1, MEST, MICAL2, MLLT3, MLPH, MTMR3, MTUS1, MXD4, MYO1E, MYO5B, NAV2, NCOR2, NETO1, NEURL1B, NFATC2, NFE2L2, NOP56, OSBP2, PACSIN3, PANK1, PCED1B, PDCD4, PFKFB3, PIEZO2, PINX1, PITPNC1, PLCL2, POU2F2, PPARGC1B, PRDM16, PTPRJ, RCL1, ROR2, RPS6KA1, RTN1, RUBCN, RUNX3, SACK1H, SEMA7A, SLA, SLC12A8, SLC26A6, SLC35F3, SLC6A16, SNX8, SORCS2, SOX6, SPTBN5, SREBF1, SVIL, SYT12, TANC1, TBC1D2, TENM3, TENM4, TMCC3, TNFAIP6, TNFRSF1B, TNS1, TPST2, TRAPPC14, UCK2, YPEL2

Column: supp_075309.120_Supplementary_Table_5_MIRHG_annotation_and_DE-MIRHG.xlsx-DE-MIRHG_3h_to_6h-gene_names; supp_075309.120_Supplementary_Table_5_MIRHG_annotation_and_DE-MIRHG.xlsx-DE-MIRHG_3h_to_6h-gene_id
Caption: Supplemental Material
Genes (69): AMH, ANK1, ARHGAP24, ARHGAP6, ATP2B2, CACHD1, CAMK1D, CFAP45, CHRM2, CHST11, CLDN11, CLMB, CLYBL, COL17A1, DHRS3, DOCK2, DOCK5, EYA2, FGF14, FILIP1L, FMO3, FOXP2, FRMD4A, FSTL4, GDF5, HOXA9, JAG1, JAG2, KRT15, LAPTM5, LARGE1, LDLR, LFNG, LIFR, LMTK1, MALL, MAST1, MLLT3, MTUS1, NFATC2, NFE2L2, PCED1B, PDCD4, PDE4D, PFKFB3, PIM3, PITPNC1, POLM, PPARGC1B, PRDM16, ROR2, RUBCN, SEMA7A, SH3TC2, SLA, SLC12A8, SLC25A21, SLC35F3, SLC6A16, SORCS2, SOX6, SPATA13, TBC1D2, TLE3, TMCC3, TNFRSF13C, TNFRSF1B, TRIB2, WNT9A
